Paper: PMC11150845
Gene lists read by software from the paper's tables and supplementary files (Rummagene). Names were converted to human gene symbols, whatever the organism studied; row order is not kept.

Column: Table_1.docx-0-Cytokine_Chemokine; Table_1.docx-1-Cytokine_Chemokine; Table_1.docx-2-Cytokine_Chemokine; Table_1.docx-3-Cytokine_Chemokine; Table_1.docx-4-Cytokine_Chemokine; and 3 more
Genes (13): IL7, CCL2, IL2, IL4, IFNA1, IL10, IL1B, IL13, IL6R, IL17A, IL6, TNF, CXCL10
